Paper: PMC11297077
Source: Rummagene, which extracts columns of genes from supplementary tables. Genes are given as human symbols even where the study used another organism, and not in the table's order.

Column: 11626_2024_864_MOESM6_ESM.xlsx-Supplementary_Table3-Table_S3_Top10_upregulated_and_downregulated_genes
Genes (18): ACTA1 ADPRHL1 ANO4 CCL11 CILP FXYD6 GLRA1 GREM1 IGFBP3 IRF7 MAMDC2 NEFL NMBR PRC1 PRSS35 SGCG SLITRK6 SULT1A1
